Paper: PMC11032438
Gene lists read by software from the paper's tables and supplementary files (Rummagene). Names were converted to human gene symbols, whatever the organism studied; row order is not kept.

Column: pnas.2320883121.sapp.pdf-1-Antigen
Genes (8): KRT19, SFRP4, PDX1, NKX6-1, INS, GCG, CHGA, IGF1
